Paper: PMC12721125 (part 54 of 164)
Source: Rummagene, which extracts columns of genes from supplementary tables. Genes are given as human symbols even where the study used another organism, and not in the table's order.

Column: peerj-13-20467-s006.xlsx-c5_go_v2023_2_Hs_symbols-Unnamed_133
Genes (1223): NOTCH2, TOM1L2, TMED10, DPYSL5, KIRREL2, MAP3K7, SLC6A12, PAM, TCAP, RAB14, SLC25A27, MEF2C, IRF1, RAP1GAP2, SLC22A1, GSTO1, HOXC11, BST2, SLC25A33, CCDC88A, PABIR1, ERC2, LIPA, ELN, PARP1, FGF20, PLCB1, RETN, MMP3, EXOC5, CHTF18, IRF3, ORMDL1, IFITM3, FGF8, DCAF1, TIMM44, MSH6, NEDD4L, NF1, HAMP, MAP3K12, TNF, LARGE1, SIRT2, MAP1B, CTDP1, CREB3L3, ATP6V1H, DOLK, CATSPER3, CAV3, GRIPAP1, S100A9, PTN, HSPD1, TSKU, BZW1, DDX1, LRSAM1, OR1D2, IL27RA, MRPL52, RAD9B, GRIK5, SLC39A7, POU4F1, ST14, DDX11, CLCN7, PYCARD, CORO1A, FOS, MTMR1, RIF1, STRN3, ARSB, CASP7, NDFIP1, TRARG1, ZDHHC9, METTL14, SNX25, AK4, BAD, ERBB4, TDRD1, OSGIN1, COQ10A, NSMF, C1QTNF12, HLA-A, NYX, MBD1, CD46, ELAVL3, PHACTR1, FER, TMEM231, EN1, GJB2, EIF4EBP2, FBXL12, TIGAR, NEFL, VANGL2, IGBP1, LRPAP1, BCL10, IL15, PRKCZ, ERBB3, RAB11A, CIC, TLR2, PDK3, SLC66A1, ZNF622, SRPX, CFAP157, IL1B, CARHSP1, PRKCE, RLIM, PTPRK, SHMT2, P2RX7, PFKL, STAC, TMEM161A, CRYBA1, TAF5, ODF2L, PDCD5, KRT10, ST3GAL4, RHOA, TERF2, CRY2, SEMA6B, RPP40, CRMP1, PPM1F, CHEK2, MDM2, MAPK1, BHLHE22, NOMO2, WIPF1, CAMKK2, ERO1A, DYNLL1, NAGLU, CFAP74, CSF2, TMT1A, OPN4, RPS27A, FADD, CLDN7, SIRT4, GPS2, PIK3CD, TOMM20, CCL14, PRKAG2, NHERF1, CLIC5, KLF2, DHX58, ALKBH7, CALD1, TMOD2, PCNA, DDHD2, FGFR3, HES5, DNM3, RGS4, KYAT1, ZNF207, EXOC8, CD38, P2RX2, SYT2, APRT, OR1I1, METAP1, CDKL5, MYO1A, CNOT12, HSD17B12, FBXL3, IPO13, HEXIM1, PTGER3, TCAF2, SLC8A2, FAM9C, KIR3DL1, PIK3R6, CRABP1, CCP110, KDM1A, SCAMP5, COL9A3, SNX10, KDM8, TRAT1, LAMTOR5, SORBS2, TLR4, SHROOM4, NOS1AP, CSF2RB, USP26, LACRT, FKBP1C, DUSP6, CYLD, KAT2B, RRN3, DAB1, FGF9, ING2, RBM24, SORL1, POLE, PAG1, CEP128, PTPN22, TRIM5, EPHB3, CSHL1, KCNE4, MTCL1, HLA-DRB1, IGF2, PKD2, FCHSD1, C3, FRMD7, ENPP4, DAPL1, CD81, CNP, P2RY4, PIAS3, DAB2IP, KRT8, SNTA1, SERPING1, VDR, CETN3, ITGB1, PTPMT1, WNK1, MVK, SLC25A31, ALOXE3, CD59, VPS33B, SMPD4, SLC12A8, LRPPRC, ATP6V1E1, EFNB1, HSPB8, MST1, HSPA8, RCC2, NBN, FKBP10, GOSR2, CD36, SLC22A4, CDK20, OSR1, CD109, BRD1, DAP, CENPX, STAT3, OSR2, CKMT2, NUDT5, AKT2, HSPB7, PPP2R1A, RAD17, TAFAZZIN, CCL1, PTGIS, GTF2F1, NUDT4, WBP2, CHST6, MEIOB, TNNI3K, ETAA1, CIB1, PLEKHO1, EPYC, LARP6, ULK1, SGCD, PRKCG, MT-ND4L, PLEKHM1, GALR2, CNTN4, CYP3A7, TSSK6, CEP290, SLC37A3, RNF207, BAMBI, NLGN1, FBXO31, MYO1C, BRAT1, HIF1A, CALCOCO2, CDC42, NOTCH1, PSMC2, WNT5A, ATP2B4, RANGRF, PPARA, DDRGK1, XK, GPSM2, FIS1, RNF6, PRKRIP1, DUOX2, TMEM38A, KIF18B, MAP2K2, ZUP1, PTCD3, SLC9A1, PDCD10, LZTS2, NFAM1, VRK2, DNER, NLRP6, PSME1, CAPN3, PRCP, OSBPL2, NUP153, ZCWPW1, SMPDL3A, SKIL, SPATA46, RELB, MOV10L1, EXD2, SLC4A5, RNF144B, CREBRF, FEM1B, STAC2, ETS2, EFNB2, HSP90AA1, KCNH2, EIF4G1, GATA2, GPR161, CNGA4, TAF10, PGAM1, SRF, CACNA2D2, GTF2H2C_2, LYPLA1, LRRC4B, RSPH4A, RIGI, FZD9, CDHR1, ATP4B, ARHGEF40, AXIN1, CDX1, OR2F2, MYL4, DNASE2, GREM1, COL26A1, CACNG1, FARS2, TMEM278, JAK2, CHRNB3, SAXO2, PLA2G12B, GNPDA1, PUM2, JUP, ARMCX1, CAB39, MMP2, CPXM1, CDH5, COG5, ATP6V1F, PPP4R4, BMP10, GNL2, SUDS3, MEF2A, MSTN, RAB6A, EFNB3, HFE, OAS1, USP44, CHFR, NAA20, H4C3, DPYD, CCL13, FOSB, SETD6, NDUFA6, SLC22A6, PCSK9, PACS2, BBLN, BSN, KLRC1, GJA8, NOS2, LIN7B, IFNG, PINK1, PCM1, SMARCE1, CRP, ID2, HOXB7, NPY2R, YIF1B, NASP, FKBP4, GABBR1, CTSS, ZC3H4, RACK1, PFKFB3, PCSK5, DBNL, TAOK2, CD3G, NR4A3, CYP1A2, FZD5, CCDC112, CSF1R, RAP2B, ITGAM, GRIN2A, MED7, CHRNA7, KCNA5, DPF3, NR5A1, DDR2, PELI3, SPHK2, CXCR4, ZEB1, MACF1, TTBK2, GSX2, SAPCD2, CYBA, CTSZ, COL5A1, BORA, GJB6, CCL5, HCLS1, EREG, FLNB, IL2RG, LTBP4, MARVELD2, SHPRH, CIPC, GAS6, ZNF784, HSP90AB1, JAM3, YEATS4, PNPLA3, CTSA, ARL4A, DLG4, CLOCK, CLSTN3, ENO1, SCN1A, PTPA, UBQLN1, CAMK2B, CNN2, CRYZ, ID4, IRGM, AVPR1B, PDLIM2, CAPZA1, INO80, TERF1, RNF113A, SMG5, ZDHHC6, CITED2, SMARCA4, SRC, IGF1R, CADPS, SEMA3E, CASP3, PLXNA1, TREM2, MSX1, CD300LD, LYRM7, HSPB6, PCGF3, NDUFB10, SEPTIN12, DENND4A, MAFB, CCT8L2, GPR35, GNAZ, CDSN, DDI2, TMBIM6, CATSPERG, EXOSC10, TMEM120A, GHSR, PAXIP1, CEP131, PRKN, CTTN, CALCRL, PIK3IP1, KITLG, MTCH1, LRRTM1, HPRT1, E2F8, CDC73, BECN1, VPS72, ATP6V1G2, ERLIN2, RNF10, CDKN1A, FGFBP1, OPRK1, EIF4E, GDF15, UGT1A8, CD200, BAX, CBX2, CD226, SLC1A7, NCALD, SSH2, TBX6, LDLR, TXK, FMN1, FASTK, DGKI, MMP14, IFI16, AVPR1A, SYT8, SHCBP1, AK8, CYP11B2, ZBTB7B, GPI, STX2, SNCA, KLHL20, KIF26A, POLD3, EXOSC8, ATP2B1, CLSPN, CDX4, MED25, FLT3, IPMK, KMO, BTN2A2, PCDHGA2, CD83, NODAL, CPA3, MTRF1L, CCN4, NKX6-3, ENTPD7, MTA3, SIRPB1, HLA-DOB, MICALL1, MFHAS1, PRRT2, BCAP31, CASP9, ATP7A, NLRP2, INSR, TRIM58, CYRIB, SIRPA, WWP2, BACH1, GLYATL1, AUP1, LIAS, MBOAT7, NUCB2, MAGEA2B, MLH1, PRKG1, IGFBP5, WHRN, SCN1B, SLC4A3, PINX1, CCR7, DLAT, CDH10, GP5, RPS14, GLI3, PSMC3IP, STK39, EDNRB, LEP, HES1, DDO, ATP2A2, HBEGF, TRIAP1, YWHAQ, PIGP, PROX1, P2RY12, PNPLA4, GXYLT2, DACT1, ITGA2B, RAE1, H2AB2, SLC35D3, CTF1, DLL4, ELP3, TMF1, FSCN1, CNTNAP2, CYP27C1, NTF3, CLASP1, IFNA2, PDE4D, PRSS16, CD93, CCR1, RPAIN, DLL1, CGA, GNAL, SEMA3F, BCL6, IL23R, LCE3A, EIF1AX, EIF1, LEPR, CUL7, PTGS1, NIP7, MGAT2, PDE12, HNRNPK, ASPSCR1, NMUR1, INKA2, KCTD4, NUDT16, SCN10A, SLC6A11, DEFB124, CPEB2, GSR, GABRG3, CPLX2, CCDC42, LMOD3, SYAP1, TSNARE1, CCNI2, SIAH2, SYNJ1, GDI1, TLR3, PHB2, PFN4, STRADA, ARHGEF16, GNL3, GPRC5B, HEG1, VCP, MFSD12, KLHL12, CYP46A1, LDB1, SREBF1, CD40, LBH, SPTBN5, CST2, PRKCA, SMURF1, MCU, ATP6V0C, SAMSN1, BRAF, SLC6A4, MCOLN2, BBS1, S100A12, AGXT, DUSP21, SNRPF, WAC, FOXP3, PLA2G2C, EZHIP, CCR2, EIF3B, MT1B, LGALS9, FBP1, LYN, CTSD, SMARCD3, SLC39A14, ATP6V0B, SORD, GGH, CARMIL2, NECTIN2, SPRY1, PDXP, EEF2K, CAMK4, DGCR8, GABRB2, SKA2, DNAI2, TP53, CC2D2B, ECSIT, CYP2B6, BMAL1, DNM2, RPA3, BOD1L1, ARG1, TBC1D25, GPT, TSLP, EIF4G2, DUT, PIGN, CDK5RAP2, BLCAP, CLCN1, CAV1, TSPY9, SOCS6, RAB27A, CD47, S1PR2, ATG4C, PLCH2, ODAD4, NFIB, ITGB2, TUBGCP4, BNIP3L, CALY, SERPINF1, NRP1, PDPN, MYB, GNPTAB, POU2F3, BICC1, SLC7A14, LRP5, FGF4, NSUN5, ITCH, CDKN2A, EDEM2, SLC28A3, SPTBN2, WNT4, LILRA2, GABRA1, ATP5MC2, GSTP1, CACTIN, MMRN2, TGFBR2, PER2, SKP2, CDK1, DMTN, KRAS, FERMT2, IL11, KIF18A, LMNB2, ROGDI, MCRIP1, STAG1, KRTAP20-2, HSPB1, SND1, SLC10A6, PLPP3, IFNA17, EHMT2, CHD9, SLC17A5, SELENOT, CDC45, SPACA4, WFDC3, DDX23, SLC25A6, IL17B, UBE2B, PRKACA, NR1H4, PPP6R2, TMEM64, SERPINE2, PTPN3, TMSB4X, SLC6A6, CBR4, MAP3K20, GFER, RUVBL2, HELT, PPM1D, CCNE2, STAG2, SHANK3, CDK5RAP1, PPP3CA, PCBP4, PHYH, ILDR1, CEACAM1, RAX, GALNT13, STARD13, MTMR6, TIPARP, CNOT7, ECM1, L3HYPDH, CD274, SCRIB, FUCA1, CHP1, ATP6V0D1, PSMG2, SNX3, WNT10B, YKT6, SF3B5, CCSER2, PTPN4, TRAF2, SERPINI1, GHITM, TTBK1, CD300A, SLC2A4, CA6, IRS2, DRG1, UBR2, SDC1, DAZ1, SLC27A5, VPS53, PTPRO, MAOB, TRIM14, DAB2, ROCK2, STT3B, TMEM225, B4GALT6, IL12B, BIN1, DRC4, SOD1, GP1BA, SASH3, HYAL2, GDF9, BCAR1, HGS, IER3, PPP1R3G, EDN2, GRIN2D, SLC2A5, ULBP1, SPART, DLG5, VAPA, FUT9, STOX1, PIEZO1, TMED5, MYO6, CX3CL1, FGF18, AQP3, GMCL2, FBXO27, SAP30, PSD3, TRIM3, KLRC2, NCKAP1L, TRPM1, METTL4, EMB, DNAAF2, TLR6, BCL2, DNMT3B, CDK5, USP17L21, WRN, LSM6, CNNM4, GABRG2, RB1, COLEC10, HMGCR, PARP9, CHKA, GTF2A1L, H2BK1, GATA6, RXRA, RRM2B, INTS5, IFNLR1, CLCA2, IL6, KAT5, RNF34, HIRA, RILP, IL12A, DENND1A, DCTN2, PFKM, CUL1, RABGEF1, BMP4, LGMN, MERTK, PTCH1, SLC25A18, SERPINB10, OCLN, EZH1, GRIA3, NDRG4, VAMP3, EOMES, CAMSAP3, EMILIN1, SVIL, CFAP52, OTOL1, RANBP17, MAP3K5, LIX1L, MREG, CACNA1B, PPP3CB, SLC45A3, FGF19, PTPRZ1, PDP1, CSF3, CAMK2D, KCNQ3, YY1, PRMT2, DYNC2H1, SKI, SNAP23, FXN, C1GALT1C1, NDUFV2, TNFSF14, ITGA9, NUCLEOLIN, PRDM9, CFHR5, DHX9, GPHN, H3-3A, FXR2, CFAP410, NDUFA11, SPAG6, CARMIL1, SCNN1A, DGKB, PTEN, SOX17, CAMK1, MARK3, PGF, PRKD2, MYO10, CALM3, ECE1, TMC8, SLC37A1, NOX4, MSL1, PDGFB, PPP3R2, CNIH2, PTPN5, HMOX1, SULF1, TAP2, DTL, WNK4, MON1A, RPS27L, EIF2AK2, PGM1, FSTL4, TRAK1, NUSAP1, C2CD2L, SLC1A3, ATP1B1, SERPINB3, CXCL8, ZDHHC17, FMR1, RPL39, CCT5, KCNC1, CETN2, SLC26A9, SLC9B2, ROBO1, TRPV1, YOD1, TSPO, INSIG1, ERBB2, KCNK13, CLTCL1, STMN1, BMP7, CEP250, VIPR2, ATP9B, CX3CR1, CRX, KBTBD8, KPNA2, RP1, BSG, ATP2A3, CDK7, L1CAM, IGFBP4, DVL2, FES, MAP6, SAR1A, SUV39H1, SLC6A15, TNKS, FBN1, CTNNB1, IL10, PLBD2, LRCH1, PRAG1, FCGR1A, PHACTR4, PSD, CASQ2, UQCC2, UGT2A2, PARP2, EID2, CPOX, POU4F2, PSMC1, CDH3, SNX9, ITFG2, MMUT, CASR, HUS1, ZNF22, BNIP3, NTRK2, CLIC1, GABRA4, KIF20B, ATP6V0E2, BMP2, NCS1, DACT2, EPO, SERP1, DIO3, TMPRSS2, SLC26A11, RARB, GLI2, SURF1, RTN4RL2, KCNJ2, CABP4, TRIM29, TNFRSF12A, HTR2C, PLIN2, LILRB1, JAK3, CD24, MEGF8, HAVCR2, CYP51A1, CBS, OR10A6, VAMP4, MLLT6, JKAMP, GBA1, KMT5B, CD14, CEBPD, FKBP1B, TREX1, ARL17B, NDUFB9, ASPM, TGFB1I1, IRAK1, WDR6, NEIL2, PIK3R1, CITED1, THBS1, NOG, GSX1, CFL1, KCNK18, SLC38A2, P2RY6, TMPRSS3, FNIP1, SPAG9, OR2A42, EPHA3, UGT1A1, SPO11, VWF, FAM107A, EHMT1, PDE2A, SETX, FERMT3, MAD2L2, RAB32

Column: peerj-13-20467-s006.xlsx-c5_go_v2023_2_Hs_symbols-Unnamed_134
Genes (1222): CUZD1, DNAAF19, IL7, GRIA1, EPO, FGF7, PSEN1, CHKB, BRIP1, PIAS4, DLL4, SHH, PDLIM3, ITGA4, DLX1, ZC3H4, CD244, H2AB3, SIRPG, SKIC2, OR10A7, RUFY3, ATAD1, POLD4, ZMYND11, JAML, USO1, FBXO4, HSPD1, UBQLN2, PIK3C3, KMT5C, PPFIA2, CTSC, ATP7B, MCF2, SPAAR, CROCC, CADPS2, CLTRN, EP300, FMNL2, HDAC1, USP38, SAA1, OGT, PTPN7, CDK2, IL13RA2, GHDC, RPL39L, OAS3, CYP46A1, CDK12, DGKI, BICD1, PLG, YEATS4, SMO, MAP2K2, ERBIN, DAZ2, MPST, IGF1, PPP3CB, SMPDL3B, TRPV2, DNMT3L, TRIM58, CCDC3, GH1, NREP, MTOR, PRDM8, GLI3, DHX8, NOCT, SLC6A18, DDX10, CSF1R, MRPL53, FABP1, CDC6, OSBP, RALBP1, CMPK1, SPESP1, CLIC4, CDH4, FBXO31, IFNW1, IL36R, GNL3L, ARMCX2, PDCD10, MMP9, ENAH, MAP1S, STX3, LCE3B, MGST1, S100A13, IPO5, PTPRS, PTTG1IP, HSP90AA1, CAT, CAMSAP3, MZB1, GATA3, ASTN1, TMEM163, CSF2, SCNN1B, FBP2, RAB7B, F2R, CUL9, PLA2G3, EZH2, VAPB, PTGER4, GPR107, NQO2, PHLPP2, SP3, SET, ZNF675, CLK1, ATP6V1G3, OBSCN, PTPN6, SIRT6, IL17A, EEA1, ETS2, LIN7C, DDI1, GAL3ST3, OSBPL5, PPP3CA, GJC2, RPS27L, HEY2, CDX2, ATP6V1G1, TTK, SLC26A2, BBS1, ZDHHC20, CLASP2, GCLC, PDP2, OSGIN2, PSD2, NPTX1, CNN3, IFNA2, ERGIC3, HYAL3, XPR1, PLSCR3, SKA3, NTRK3, PIK3CA, SPHK1, RNF180, GRM5, RHOH, GTPBP4, SYK, CCNJ, DHX16, RIPK1, EGFL6, DVL3, HTR1A, SAR1B, SLC28A2, DSN1, ECSIT, SDCCAG8, PINX1, KYAT3, PAWR, IRGM, FLNA, FANCA, SREBF1, ARV1, IL2, ZHX2, SLC19A1, CDK20, DRD2, ENPP1, TBCCD1, METTL3, PCDHGA3, TCIRG1, GJC1, SPTBN4, SHROOM1, GPER1, COL27A1, OR2A5, SRCAP, NPPB, NDUFC1, PYGO1, EFNB3, EIF4EBP3, TLR9, PCID2, PSMD13, PSMC2, FES, MID1, ITGB4, SULF2, TTC21B, KCTD5, CAMK2G, YWHAE, EFS, CALCA, LARGE1, RTRAF, CD160, ODAD3, PSMC3, KDM1A, SC5D, CDK8, CYP1B1, HLA-DPB1, CHAD, RAB31, FBP1, SCN2A, FGG, DDX11, RILPL1, SLC28A1, OSR2, RBM38, PHPT1, PRND, PDZK1, UGT1A10, MED26, EDN3, TRPC5, TAT, HOXD11, TNKS2, DAP3, BTBD17, BRCA1, CASP14, GABRG3, CSNK2B, KLHL13, FYN, FGF23, ATP6V1A, TMPRSS4, TOMM70, YIPF4, GABARAPL1, GABRP, TENM1, RAP1A, E4F1, KCNH3, FGF21, EPB41L5, IL6ST, DLD, GOLPH3, BOD1L2, HCFC1, CUL2, PLD3, CD14, NCOA1, GAMT, IPO4, CCR6, CITED1, SLC9B2, SCGB1A1, SMDT1, CRYZL1, MYO1B, ATP6V1B1, MAK, XRCC2, NLRP3, MAPK7, SKOR1, AK9, SLC9A2, PRNP, SIRPA, TLR4, FXR1, SNX11, IRAG2, ATP5MC3, CPLANE2, TYK2, CST4, TRIB3, LRRTM2, LGALS9, ALDH1A1, THBS1, SLC7A2, DAG1, SLC44A2, SHTN1, ISL1, HTRA2, KCNE5, ZFAND2B, RMDN1, KIF22, YWHAZ, LPAR1, SYT9, S1PR3, PLEKHN1, SRC, SKIL, BCL11B, OCRL, KCNA6, EFL1, SNAP29, CFAP263, ZCWPW1, HSPG2, CSF1, SEMA6C, TAF6, FBXO32, DNAAF3, LRRK2, PPP1R12A, CKAP5, RXRB, RPL23, CAMK2A, CGRRF1, TMEM38B, MOS, CREM, CYFIP1, KANK1, MTCH2, CFL1, ATP2C1, NOTCH1, MEIOC, NDUFB2, MAPK15, LRP5, CATSPERZ, PTPRM, DDRGK1, TRIM6, SPP1, P4HB, SHOX2, DZIP1, UNC93B1, DNAI3, CACNG2, CTSH, IFNGR1, TRPM2, MTMR4, SFRP1, CELA1, MYADM, TDRD5, PSD4, CCR5, TERF2IP, PPP2R1A, H2BN1, LGMN, HSF1, DNM3, MS4A1, DXO, ARL3, PAN2, GRIA4, DDX4, MYO15A, CYLD, TNFSF10, KITLG, MAP2K3, PSME2, FLNC, EIF4E, PRKAG1, SYT11, SYT4, BMP5, BLM, RP1L1, MAP9, CTH, LPIN1, CHCHD10, CACNG7, FBXL13, JUP, MSX1, LRRC8A, GIGYF2, BMP4, CCL14, FHL1, OAT, SORBS1, NOS3, PROK1, SPR, FKBP1C, PSRC1, LTC4S, LONP2, C3AR1, MFHAS1, EDA2R, PTEN, XCL1, ATP2B2, MIF, NR4A2, ARG2, DCLK1, GABRB3, CXCL9, VASP, BAK1, SMAD4, PRKCE, DAP, NEIL3, FBXO44, UGT1A9, WFDC5, KLRB1, GIPR, BIN2, SNRPG, SLC4A4, UBE2I, MAP3K13, FGF1, TEFM, MAPK6, IL27RA, TCTN1, LIMCH1, CAV3, RNF14, P2RX7, BCAR1, TMT1B, LYN, CYSLTR1, EML2, CCDC170, RAMP3, GUCA1A, DAD1, HDGF, RNF8, PTGES3, SFSWAP, IQGAP3, HTT, SLC37A4, EXOSC3, VWF, FURIN, LIFR, CEP135, NCAPD2, HUS1B, ARL4C, GFI1, IL17C, ITGB1BP1, XBP1, VDAC3, MKNK2, ATG4D, FUT9, SCLT1, CD33, NUDT4B, CAMK2N1, PICK1, CYBA, ERBB4, MYO10, SLC6A7, SLC9C1, NPHP3, INS, GRB2, TNFRSF14, RBX1, MAP7, B4GAT1, DIP2B, TNFSF18, AMACR, SLC6A12, STAG2, STAU2, BZW2, HLA-E, GABARAP, GAK, STING1, JAK2, NTRK2, RAB17, BCR, OR1J1, ITFG2, ITGAL, POLG, ATP7A, PLEK, CRIPTO, PRKCA, GTF2I, RCSD1, CD55, DECR1, HDGFL3, BCL2, S1PR2, PDCD4, BBS4, SF1, GABBR1, CDKN1B, PNPLA4, MTMR7, GALC, ZC3H12A, SLC29A1, PRKACA, WRAP53, TASP1, CGAS, MAP3K7, DGKD, PPP4R1, TMSB4Y, RAB11FIP3, OPRM1, PPM1F, ULK2, KLHL31, DPP9, PRKAA1, SLC25A22, USP17L2, PIK3CD, EHMT2, GPI, IL7R, SELENOW, KLRC2, GABRA2, OAS1, CCR1, PAK1, PRKCH, HMGA1, MTRFR, ITGAV, CLCNKA, CCDC62, MYO5A, CACNA2D3, NOG, SLC22A1, TRIB1, GBP2, TUBB1, EFEMP1, GNAO1, CHCHD4, TNNT2, CCNF, CDH11, IREB2, RPS11, LEP, IL6R, JUN, CXCL10, GABRA5, CHRNB4, CYP2C18, TGFBR2, CDX1, SCN9A, SLC39A14, PRMT6, DOLPP1, TSPO2, TANK, PPARG, SPART, AWAT1, DYNLT1, GP9, EXT1, OSBPL2, CPNE1, INTS6, ORMDL3, GTF2H4, CSF3R, CDY1, TRIM40, STAT1, GPR149, CLEC16A, COLEC12, VAMP5, CNGB1, ZEB2, CD83, NDUFV3, TREM2, SMPDL3A, HSPH1, TFRC, FGA, GRIN3A, GRIN1, F10, GKAP1, CACNA1C, CDC14A, TMEM95, DUOXA2, RANBP2, C2CD5, CX3CR1, PIEZO2, RPS4X, PGM2, CAMK1, ATP5IF1, PCOLCE, HLA-A, ARHGEF17, AGXT2, CABP5, SMG6, CPS1, BGLAP, SLC27A6, SRF, ELANE, NR1D1, H3-3B, HGS, CFAP157, PIDD1, HSPA1A, KYNU, FGFR2, FKBP1A, TUBGCP5, HYCC1, TRIM15, PDGFB, NFKBID, CD47, ZNF365, CDH1, IFI6, HPCA, PML, ULBP2, TNFRSF11A, NAA30, DENND4B, IFT140, BCS1L, DTX3L, KLRC3, SMARCD3, PPP2CA, NFATC2, PGM1, CCDC134, INHA, CTTNBP2, CTSV, ATP6V0C, KCNC2, GPR171, KNG1, ISYNA1, CD81, GAL3ST2, UBXN1, ST3GAL5, CEP63, STRN4, SERPINI2, E2F1, SLC44A4, TNFSF11, PTPN11, LRBA, NLE1, CASQ1, GPR4, TSG101, CNTN5, BRD2, CHL1, TBL1XR1, CALD1, RNF207, LBP, RC3H2, SNRPA, EDN1, SEPTIN2, CRELD1, GMNN, CFAP161, PICALM, NMUR2, C1GALT1C1L, SERPINB12, SLAMF1, CD151, BAD, CCL15, CNIH3, ZDHHC18, IL13, NCF1, LEF1, ATXN2, TLR6, KIRREL3, DDX17, BTRC, CEBPA, DGKK, LILRB2, CDHR2, LAPTM4A, NECAP1, EREG, PDE4D, FGF2, MTMR14, KRTAP20-3, SWAP70, FGD2, STUB1, TNFRSF10A, COBL, AQP4, MON1B, STARD9, HIF1A, SELENOK, PKHD1, RMI2, OSTN, PPP6R3, SLC12A2, HES1, LGR5, SNX6, COMP, SFRP4, MCRIP2, RNF113B, RARG, PIK3R6, GSK3B, CEP164, MACF1, PHC1, KRAS, BMP1, CNP, TNNI3, USP16, PC, PHF5A, DPYSL3, FCHSD2, DCTN3, GRN, MESP1, RTEL1, ARHGEF5, MIEN1, MAGOH, LRTM1, CDKL1, PRSS2, NPRL2, ELAPOR1, PDGFRA, DLG5, SLC9A1, PGAM5, HTR1B, SAXO1, NGFR, CCSAP, EOMES, HIF3A, NRG1, SAMHD1, TNF, TUB, OR1D4, PIM1, SPEF2, PRMT3, NCCRP1, FOXA2, YAP1, CASP8, MYH9, PDPK1, MAGEC2, CITED2, CAMKK1, PDGFC, FMC1, BTBD9, SPIN1, CABS1, KCNQ4, H4C4, SNAI2, CHFR, MSX2, PGR, AQP11, PRKCI, SOX9, TREML4, COLEC11, G6PD, CD84, MNDA, CD3D, REG3A, SSH1, CFAP91, NEO1, SMARCA4, MESD, UGT2A3, MT-ND5, MFSD2A, CCN1, RUNX1T1, PNPLA8, WDR76, BRAF, PIGQ, BOK, MAPK13, SLC22A11, GNPDA2, MSL2, MRE11, RTTN, SRI, CNBD2, CITED4, CATSPER4, EPHA1, KAT5, AXIN2, VAV2, RBPJ, SLC26A1, TRAF6, TWSG1, TGFB2, TOP1, ZNHIT1, STRADB, PYCARD, POU3F1, PEX10, GALNT14, PCGF5, F2, HSD17B2, CFI, WNT11, YRDC, DDX39A, FLOT1, ZDHHC7, MFSD2B, TNFAIP3, ZNF703, CSK, SPNS2, ULK1, OPN5, VPS54, GPSM3, CYP2A6, CYP1A1, SLC1A4, MAGI2, AVPR2, CD74, PODXL, SDC1, SLC25A32, MLF1, FEZ1, ATP6AP1, CCR2, GNB3, C1QTNF3, PTGS2, PLXNA3, RAB34, TP63, CAPZA2, RYR2, IGFBP6, SLC2A1, SPN, BMP2, CLEC2A, CHRNA3, KATNB1, CALCRL, VPS4A, ATP1B2, HHLA2, BST1, NVL, HOXA1, CHST7, PAX6, NPHS1, IL1B, GIPC1, TNKS, IFI16, PRDM12, LHCGR, STC1, RPS17, CSF3, ITGB2, EIF4EBP2, SST, TIA1, MAPK3, LARP7, HLA-DRB3, RPS28, SSB, HYAL1, LATS1, GJE1, EFCAB7, IRF4, CD2AP, TBK1, RAP2C, CALR, CLPB, TP53, CARTPT, SEZ6, BNIP3L, LTN1, SASS6, IL33, RAD51, FAF2, QSOX1, SERPINA1, MIDN, SLC12A9, RSPO2, ITGA2, LILRA5, CTSD, EXO1, PHF23, EXOSC9, PIGO, DEUP1, ILDR2, FOSL2, CAP1, GSS, EEFSEC, SSH3, MARVELD3, KAT2B, CREBBP, NEDD9, CD38, RPH3A, PHLPP1, IL12B, PTPRC, LIPC, MYBL2, OR2G2, SERPINF1, RAP1GDS1, DAB2, NUDT7, PDLIM5, PFKFB4, SYNJ2BP, IFT122, OFD1, SLC37A2, PTPA, PLOD1, RABGEF1, CCL11, CDKN1A, DHX36, LDB2, PDCD6IP, CFAP53, COQ10B, DAB2IP, DNASE2B, IFNB1, CDK2AP1, WNT3A, EMX1, YOD1, NIPBL, GLMN, SPAM1, EXOC6, KCNK15, MAVS, MMP20, MYL5, CFTR, PARP1, IGFBP7, CNR1, GUCY1A1, STK3, COG6, ELAVL4, TRAP1, KCNJ3, USP17L22, ATP2B1, STXBP3, GYG1, PTPN1, CARMIL2, EIF3A, CNOT8, RGS14, SEMA3G, MAN2A1, SLC6A6, NDUFA12, ERO1B, CASP2, CD4, AK5, SLC38A3, PUS1, PLK1, MSR1, CEACAM21, LSM7, HLA-DPA1, PNP, FZD6, STAC3, CEP350, CAV1, MGME1, KDM4D, PIK3CG, PLIN3, TPR, KIF20B, ATP6V1F, SPINT1, GPT2, CIB1, KRT14, SLC6A13, CDH13, STAC2, IL17F, HSPA1L, RRP8, TMED6, FA2H, CD300LF, MED1, VAMP4, CLIC6, IDH1, PRKAR2B, NR4A1, IL34, ALOX12, P2RX4, DAZ1, RSPH6A, FLRT1, TRIM31, MCAT, MGAT3, TSPYL1, CASC3, BBS2, NOMO3, SLC8A3, CDK5RAP3, EIF3C, NEURL1, GRIFIN, GIT1, MAFB, MTDH, PFKM, P2RY1, TBX21, TAL2, CA7, KAT7, AURKA, FN1, MCOLN3, SLC10A7, KIF21A, WIPI1, DNM1L, TNN, EN2, NCALD, BHLHE23, DEF6, VPS35, TMC8, CPXM2, CNKSR3, PDK4, PER2, CHMP4C, SOD1, IL15, FASTK, CCT6A, PCSK9, RHOA, KISS1, NDUFA7, EIF2A, HAP1, MED8, NRXN1, SAP30L, DRAXIN, GLYATL1B, SLC2A2, CTDSP1, DYNC2LI1, CD99, TMEM132A, CHEK1, WNK4, CBX3, HECTD1, CRABP2, EXD2, GP1BB, KCNK2, PTPN22, PPARD, FGFR1, NFKB1, EGR2

Column: peerj-13-20467-s006.xlsx-c5_go_v2023_2_Hs_symbols-Unnamed_135
Genes (1204): HAND1, SARNP, PLA2G10, SHOC2, RTF2, REM1, OPRL1, SLC12A1, RABGEF1, SYNGAP1, IL10RA, SNRPB, NDUFA8, TREX1, BMP10, CASR, FASTKD1, CTSG, SMO, TNFRSF18, GARNL3, KCNH2, AURKA, CLEC3B, TNFSF12, MYBL2, IFNA21, HTR2A, RAD9A, CHRAC1, MSX2, ATP6V1B1, SLC2A1, CHST8, OTOR, MYD88, GNB5, CDH13, CDC7, EFNA1, ULK2, E2F1, ATP6V1G2, SUCLA2, NBN, NCKAP1L, ZMYND8, CSMD3, LRTM2, LIPG, CD55, RBPJ, SPTLC1, BRD1, CNTNAP1, LCE3C, OR1J2, CCT7, GP5, MGST2, XCL2, TBCE, HS2ST1, RASSF9, RILPL2, H1-7, KDR, SDC4, ITGB1BP1, TIE1, IMPACT, MSH4, CKB, BMAL1, PLA2G4A, KCNK16, MST1R, SYT7, P3R3URF, OGFOD1, KCNJ5, DPYSL3, FLRT2, FGB, MEF2C, GPAA1, MYLK, CHD4, SPI1, KAT2B, HLA-E, DAND5, SERPINI1, ZNHIT1, CDH2, TMED7, CYFIP2, PLXNA1, SMARCD3, CDKL5, WNT4, FBXO33, PPP4R3A, SFRP5, KLRC4, HAVCR2, FMN1, NR1D2, CEBPB, CDK13, AKT1, VPS13A, REG3G, CNTN6, GPS2, TMED2, CAPN7, CFP, IL7, ZDHHC19, GHRL, SPPL2A, CRK, NFKBIZ, KCNH4, CNOT9, GPR176, CHM, CD40, KLF4, BDKRB1, GART, CCR7, STAT1, KCNA5, CDA, PPP6C, PLA2G1B, EIF2S1, CNKSR2, IL2, KDM4D, STBD1, NECAP2, SLFN11, ITGA2, MGA, ATP6V1H, P4HA2, SSB, CBX8, HLX, SKOR1, CYP4F12, CACNA2D1, USP30, HSD17B3, DAZ3, LRRK2, SLC5A7, PPP4R3B, UBAP1, EOMES, TP53, NR5A1, MPO, EXPH5, PAWR, SREBF1, THOC1, GATA6, STIL, RYK, CHD7, HMGCR, AXL, FOXJ1, BST2, SLC46A1, EDNRB, PTPN7, BMP4, TP53I13, HLA-F, RMDN2, DAPK2, LAMB1, DAPK1, PMS2, KIT, OTOP1, RASSF5, ELK1, PRKCA, CYP1A2, CCDC181, MTMR2, FGR, RDH10, TGM2, PITHD1, NAE1, MED9, RASSF1, KLHL12, COL28A1, JAG1, ISY1, MITF, POLRMT, CLIC4, ATP5ME, CAMP, DLST, H2AX, XRCC4, WNT5A, BOK, CCR4, BOP1, ATF4, MMP21, IL13, PYGO2, CDK2AP1, FZD10, CCNJL, PC, SLC22A2, PDGFB, CHFR, CD2, FER, MGAT4A, LITAF, HCFC2, IL4, SERPINA10, AZI2, BTK, PDGFRB, GPX1, NAGLU, GYG2, PMAIP1, CENPF, CLK2, NCAPD3, TUBGCP6, RAP1B, NOD1, ODF2, PSEN1, ULK3, EP300, WEE2, PLK2, IL1B, OPA1, AQP6, PSD3, ODAD4, C1QBP, PUS10, ZRANB1, C20orf173, CR1, IFNB1, GLI1, CFAP97D1, IST1, RBFOX2, ATP1B3, FECH, LRPPRC, EVC, TNFAIP6, HAPLN1, CHAF1A, MAPK8IP2, GPLD1, CNTFR, FUT8, NKD2, EXOC6B, RNF168, PDGFRA, PHOX2B, MKKS, P2RX2, OR2G3, PRR5L, LIN28A, MEN1, SENP3, GABRQ, RPGR, KCNB1, ATXN3, SCN1B, RPS6KB1, ENTPD1, SLC9C2, TERT, MRI1, MYF5, SLMAP, TNFRSF14, DDX5, CDK5RAP3, MT-ND6, STX17, CNR1, KNL1, SLC23A2, TULP3, GOT1, NPRL3, IFT54, ZC3H8, LIPE, EDN1, PRKAA1, FGF10, CACNA1D, EFNA5, SPEM1, STN1, HAS1, GDF2, FBXO5, ATP2C2, MILR1, TBC1D7, ITLN1, SAC3D1, CD300LG, KRT16, MFSD2A, NPC1, OXTR, ZNF365, MN1, RNF185, PIK3R6, RAC3, MYC, STX4, OSBPL8, ID1, CD38, GJA1, SHROOM2, MYO18A, HILPDA, CNIH2, DCTN4, PIDD1, METTL8, SPACA3, FOLR1, ERFE, LIPA, HIP1R, COQ2, CCDC47, VASN, SLCO4C1, CFAP20, HLA-DRB4, TRIM21, EIF3D, CTDSP1, DDX17, COG7, TIGAR, DCANP1, SLC6A19, EREG, RAB35, HELLS, DLGAP3, CDK6, IL7R, DAP3, UGT2B10, PPT1, SOD2, SMG7, BPIFB1, EPGN, H3-4, SPG7, TTN, PASK, CTDSP2, OSBP, B9D1, SMN1, ATP13A2, CRH, RRS1, ECRG4, SCG2, FGF23, SRD5A2, PLOD1, TRIB3, PGAM5, BAG3, NDUFC2, SOST, OMG, HTRA2, SNX12, TAF6L, PCK1, CD163, SPARC, STK11IP, SPHK2, CDK9, DCDC1, CFAP77, CBX4, CTNNB1, GOLPH3L, FLNA, GRK1, SPINK1, GIT1, ATP6AP2, CAV3, DYNLT2B, SLC1A5, EBF1, DHX9, OSM, DPYSL2, CALCR, CNKSR3, SREBF2, PFKP, RPS19, SLC37A3, GSTP1, MAPK15, FGF8, RAPGEF1, EXO1, FMO1, BBS2, EPHA2, PXDN, NCOA4, IL17D, NRCAM, TBL2, PNPLA5, CROCC, ULBP3, FOXF1, PIGP, KLF10, CORO1B, CTLA4, ARHGAP11B, RASIP1, PIK3C2A, GHR, DDX39B, PECAM1, GSK3A, MLLT11, NOTCH3, FEZF2, CD96, CTSK, PIK3R5, CCKAR, HPGD, ID2, FLVCR1, SERPINE1, ARHGEF18, KHDC1, DVL1, EFL1, TECPR1, UBD, CRX, CD3E, DAG1, CKS1B, EGF, EGFR, TUBA1A, CCL13, KCNQ5, LILRB1, RAB29, IKBKE, CHEK2, ZDHHC9, GPR55, MAN2A1, CTBP1, WFDC9, HLA-A, HLA-DPB1, MMS22L, METTL21C, CYP2C8, CD9, SNX17, DAZ2, LDB3, SEMA6D, PIGS, LIF, TNFRSF10B, ORMDL1, CACNG3, F2RL1, CDH12, CDC14B, DUSP22, NLRC3, GABRD, LLGL1, RPS3, EGFLAM, THRSP, TSC1, TREH, SCAMP1, PLOD2, TRIP13, BICDL1, PCID2, GRK4, DNAI4, MECP2, MYO16, TSLIG3A, QRSL1, GAL3ST3, SMAD4, MTCH1, DISC1, TSPAN6, PRDM14, MCU, PDCD1LG2, HSPG2, P2RX3, PITX2, GLMN, TDRD6, SCN8A, ATP2B3, SLC4A5, NUDT8, IL18, SPINT2, KCTD6, TPCN1, BECN1, MED27, NTAN1, SLC9D1, FGFR4, SESN1, SLC8A2, MTERF3, E2F3, DPAGT1, ME1, CDX2, KRTCAP2, CCT4, PTK6, SDCCAG8, RANGRF, NIBAN2, NT5C3B, MAGOHB, SERPINB6, ITGAM, RUVBL2, MLXIPL, CBL, INHBA, PGM2, RHEB, DAW1, FGL1, PHC2, PDGFD, IL15RA, RBM4, MAP4K4, NTN1, PDE1A, VAMP7, PTK2B, SHH, RNF25, ATP7B, TMIGD1, SLC9A1, GATA4, ERBB2, BMP6, PNPLA1, GAS2L1, BCL10, ARL4A, PPARGC1B, MZB1, WAC, SLC6A8, MIOS, CD247, HLA-DQB1, GSKIP, PTX3, AHCY, CPLX1, H4C5, DENND1A, TBL1XR1, UVRAG, SLC7A3, ALOX12B, GPER1, DLX2, UGT1A7, TANK, RUVBL1, DRD2, HLA-B, TMEM258, PRMT5, KCNK3, SMAD7, USP5, USP13, PKIA, SUV39H1, IL36B, MAPK3, MYL6B, MARK2, DCLK2, GALNT15, KIFAP3, STAC3, CDK7, SLC45A1, DHRS9, PEX12, HES2, KIF22, CLCNKB, TRPV1, ICOS, GRIN2A, MYO15A, CATSPERB, NPHP3, PFN4, SLC16A1, BMP5, STK4, DECR2, RSPH9, CDKN1C, MALT1, TRIM8, SCNN1D, PRSS21, ASTN2, SAV1, DDI2, CMPK2, CHRM1, BCAN, ITGB1, FOXC1, KCNG1, MYB, RDH11, FMR1, PTPN2, AVP, GUCA2B, RIPK2, NME1, CAP2, DAB2IP, PPHLN1, GOLGA4, SRSF10, MAP2, RB1, CLN6, TACSTD2, KCNA7, SCRIB, PTPRO, PGM2L1, VIM, ASB15, IL6ST, AMDHD1, DPF2, NR4A3, PDLIM4, TEAD2, STK11, SIRT1, RAD1, DPYSL5, TMEM135, GNAQ, CLCF1, PTGFR, NUMA1, TMEM98, SLC34A1, MAPK1, FKBP1B, PCCA, CCL16, CAVIN4, MAP1A, AXIN1, CD300A, ITGAX, DNM1L, PI16, FCSK, MINK1, CHRND, EXOSC6, DRD1, EIF4E, PTEN, SLC29A1, CALB1, EPHA3, POLE, ECE1, SLC25A4, ITPKA, MICALL2, KRTAP20-4, LRRTM3, TPBG, NPR1, PSMC4, FNBP1L, RAC1, CCDC14, TMPRSS12, PRNP, CACHD1, UBXN2A, ZDHHC8, NRP1, LYVE1, HLCS, MAGEL2, SLC6A14, CDK12, BRSK1, QARS1, CD151, PPP1R9B, INTS6L, COLQ, MARCO, RIMS1, STOX1, EYA1, CWC27, CAMK2D, HSPA1B, KLRC1, ARFGEF1, HSPA1A, MMRN1, MAGOH, STMN1, ERN1, IQGAP1, HRAS, SEPTIN4, ZNF830, MGST1, TREM2, DUSP1, CDH5, GRIA2, SZT2, LGR6, NRGN, PTBP3, CXCL12, EDNRA, MYCBP, DSCAM, PPP3CB, FGFR3, USP17L23, NGF, ARMCX3, P3H1, GBA1, CAV1, C2, GAD2, DKC1, PPCS, PRSS37, SGF29, SCAP, SYNPO2L, TNKS2, CTSZ, PTPRC, C3, SFRP2, VPS13B, RAB3A, PTK2, LRCH1, PIK3CA, TOP2B, CEP68, CLDN1, GLI3, ILK, CLINT1, KIF11, CSF3, RNPC3, RPS12, CXCL1, LRRN1, GAL3ST4, PHF10, BAMBI, VLDLR, GABBR2, PIM2, SLC9A3, ATP5MC1, EVPL, HTT, CYP2C19, GRIA1, TSLIG1, GRIN3B, TACO1, KLHL2, EPHA1, ARL4D, SS18, LATS2, NFKB1, HYPK, CD86, IFT172, HRH1, CORO1A, CAMKK2, WNT3A, SEC13, IK, PRRT2, ALDH1A2, F2R, DGKQ, PNLDC1, FBXL14, SH3BP1, S100A4, SLC4A1, GRID2, CIB1, PIK3R1, MRPL54, CAMK2A, SEMA4A, EMG1, CDHR3, MYOCD, TLR6, LDHC, GABRA6, TRAF4, FCGR2B, FZD3, CALR, UBA5, HERC5, FUZ, EPHA10, CHMP2A, PIK3R2, PRKAG2, XPC, GBP5, OXSR1, MDK, ERP27, KYNU, CNOT7, TLR7, MGMT, SLC25A3, STC2, ENSA, PLXNA4, ENPP1, CFAP206, GPN1, MAEA, BAAT, EPHB2, PCSK5, LILRA1, PRPF40A, PSMC3, VPS4A, IL1RN, CPZ, SPIN2A, C4A, GABRA3, OTOL1, P2RY4, C5AR1, C12orf43, GLG1, GAP43, ELL3, PPP2R3C, CASP3, NUDT7, SMPDL3B, CANT1, INCA1, CAPZA3, CHP1, CELA1, COMMD1, DOCK8, P2RY12, HCN4, CYP21A2, DIS3L2, DNAAF4, S1PR1, SMAD3, THBS1, CEP170, CX3CR1, CDY1B, CLCA4, FABP5, CXCL10, PSME3, SYT5, SLC26A3, IL15, HEYL, IRAK3, OR1D5, TNF, OR2A7, PCDHGA4, LGALS3, LIMS1, CEP152, CACNA2D4, PLRG1, ZFP36L1, TTC23, BBS4, CNGB3, CA8, PRKG1, STRN, SCARA5, CASQ1, PPP3R1, SLC39A4, MEX3A, IL17F, STRA6, SLC6A13, SLC11A1, OR10AC1, GATA1, TRPM3, TGFB1, TRIM11, TRH, USP47, ITGA4, CLDN5, GRWD1, RUSC1, CRIPTO3, IL1A, MAP3K10, ELOVL1, DAPK3, CCL15, HSPD1, HECW1, IRS1, CUBN, G6PD, PIM3, VAV3, CHADL, RAB11FIP4, SIK1, CSRP3, DENND4C, CCN1, CITED2, H2BW1, SLC6A1, MAP2K4, CYP27B1, CCDC116, BCR, KAT5, SLC28A2, S1PR3, IER3, VHL, OAS2, KIF18A, NDUFA13, MYO1C, LEP, PKD2, MTMR8, CDK5R1, SLC22A11, SUMO1, ST3GAL6, BORA, TPM1, CCDC63, MCRS1, FOXD1, CDC42EP1, SFRP1, LAPTM4B, FBXO6, IDH1, CAMK1, GLP1R, LAMTOR5, TARM1, EI24, CSNK1A1, CCNG1, ATR, SKOR2, EXOG, TSPYL2, TRPA1, PROX1, LRRC8A, CSK, PDXP, MAPK14, KIF2B, MSL3, PA2G4, HYCC2, SLC17A6, CD2AP, PIK3CB, RAP1GAP, SCP2, BID, NF1, TSPO, SOX11, ITGB3, PIEZO1, RBFOX1, NDUFB3, BCL2L1, PPARG, BRAT1, NMD3, FANCD2, WLS, SPP1, FGFR2, TFRC, PTPRF, FGD5, KCNC2, RIPK1, TXN, LATS1, FAAP24, CCND1, KIF21B, GUSB, CLPX, IL33, PODN, PRKD1, IRF7, SPESP1, CEACAM1, DGKE, CFAP263, DNAJA3, CRYZL2P-SEC16B, SBDS, ATP6V1D, FABP2, BIRC2, YWHAH, TRIM6, EIF2AK4, YIPF5, SLAIN1, PTPRJ, IFI35, CHPT1, CD177, IPO5, AK6, ENO1, CTTN, LIG1, NECAP1, CUL3, RPUSD4, RYR2, CDKN1B, ENPP3, ZDHHC2, NIPBL, NPC1L1, LILRA4, HTATIP2, CCR2, NAA40, TFAP4, MT1E, MAP4K3, EIF4ENIF1, CCL19, DBN1, BCL2L11, EFHD1, PI4KB, HMGA2, RPS29, CRP, LIG4, NCK1, EGLN1, FANCC, TNFRSF11A, TNFRSF10A, PARK7, ICOSLG, PAN3, CD6, EPB42, GHSR, CAMK2N2, CLIP3, ATP6V1A, TRPV3, RUNX1, ARHGEF9, YWHAQ, RABL2B, PLCB1, GMPS, TMBIM4, NKX3-2, KLRC3, HABP4, KCNC3, SSH2, F3
